Source: Rummagene, which extracts columns of genes from supplementary tables. Genes are given as human symbols even where the study used another organism, and not in the table's order.

Genes (280): ABHD14B, ACBD3, ACHE, ACVR2B, ADAM12, ADAM17, ADGRL2, AFF1, AKT2, APPBP2, ARF4, ARHGAP21, ARHGAP24, ARHGAP5, ARID2, ARID4A, ASAP1, ATAD2B, ATP6V1H, ATXN1L, BCLAF1, BICD2, BMP7, BNIP2, BTBD7, C15orf61, C21orf91, CADM1, CAMK2G, CAPZB, CASK, CCDC85C, CCR10, CDH11, CDH2, CENPP, CEP15, CEP170, CEP350, CEP57, CERT1, CFTR, CHCHD1, CHD1, CHD4, CHD6, CHD8, CHD9, CLASP1, CSNK1D, CTDSPL, CUL4B, DAAM1, DACH1, DCUN1D4, DCUN1D5, DEPDC1B, DHX15, DMD, DNMT3A, DONSON, DR1, DSEL, DUSP10, DUSP9, E2F3, EFNB2, EIF4E3, EIF4EBP2, EIF4G2, ELF2, ENAH, ENOX1, ERBB4, ERGIC2, EVX2, EXOC5, EYA4, FAM107B, FAM133B, FBRS, FBXW7, FERMT2, FHIP2A, FKBP5, FMR1, FOXA1, FOXD3, FXR1, FZD5, GBX2, GDF6, GIGYF1, GIPC1, GJB1, GMEB2, GMFB, GOT2, GRHL3, GYG1, HACD2, HBEGF, HMG20A, HMX3, HNF1B, HNRNPA0, ID4, ITGB6, ITPKB, ITSN1, JMJD1C, KCMF1, KCNJ11, KCNJ13, KDM2B, KDM5A, KDM7A, KLF7, KLHL11, KMT2C, KMT5A, KRR1, LHX6, LIF, LIMK2, LIN28B, LPIN2, LRRC4C, LSAMP, LUC7L3, MAP2, MAP3K3, MCTS1, MEF2C, MEIS2, MEX3A, MFAP2, MGAT4A, MIA3, MID1IP1, MIDEAS, MINDY2, NAA50, NACC2, NECTIN4, NETO1, NFAT5, NKX6-1, NR2F2, NRIP1, NRP1, NSD1, NSUN3, NUCKS1, NUCLEOLIN, NUDC, NXPH1, ONECUT2, OPCML, OTP, OTUD4, PAFAH1B1, PAIP2, PAK2, PAX7, PDHB, PFN2, PGM2L1, PGM3, PHF21A, PHKA1, PHYHIPL, PIP4K2B, PITPNM2, PMEPA1, PPARGC1A, PPFIBP1, PPP2R2C, PPP3R1, PRDM16, PRICKLE1, PRKAR1A, PRKD3, PRRC2B, PRSS53, PSPC1, PTGS2, PTPRD, PTRH2, QKI, RAB3B, RAB6B, RABAC1, RAD51D, REV3L, RFFL, RFX3, RFX6, RNFT2, RSBN1, RSBN1L, RUNX3, SALL1, SAMD4A, SAMTOR, SATB1, SDAD1, SDC4, SEPHS1, SET, SETD5, SGCE, SGPP2, SLC10A7, SLC12A6, SLC30A1, SLC30A10, SLC30A8, SLC40A1, SLC44A1, SLC71A1, SLC7A5, SLK, SLTM, SMC3, SMURF1, SMURF2, SNX1, SNX29, SOBP, SOCS2, SOX11, SOX6, SP3, SRI, SRM, STAT1, STAT5B, STX16, SUFU, SUMO2, SYTL3, SYVN1, TAF4, TBC1D30, TCF7L2, TEFM, TFRC, TGIF1, THSD4, TJAP1, TLN2, TMED9, TMEM263, TNPO1, TP53INP2, TRIM23, TRIP12, TRPS1, TSC22D2, TSPAN7, TTC7B, TTLL7, TXNDC5, UBE2V2, UBE2W, UBR5, USP6, VAPA, VPS13B, WAPL, ZBTB20, ZBTB7A, ZEB1, ZFAND5, ZFHX4, ZFYVE9, ZNF395, ZNF516, ZNF532
Column: 41419_2019_2087_MOESM8_ESM.xlsx-Sheet1-Ortholog_of_target_gene
Caption: Target gene list of miR-194

Paper: PMC6838168
